Paper: PMC6472943 (part 3 of 3)
Gene lists read by software from the paper's tables and supplementary files (Rummagene). Names were converted to human gene symbols, whatever the organism studied; row order is not kept.

Column: mmc3.xlsx-DEG_Br_TAM_vs_BR_RM-Unnamed_1
Caption: DEGs in Br-TAM compared with Br-RM (1,301 upregulated and 572 downregulated; FDR ≤ 0.05, **Table S2**)  Table S2. TAM RNA Seq Data, Related to Figure 2
Genes (1486): PIK3R6, SIGLEC1, PGM5, NAIP, BACE2, SAXO1, DDX60, APOD, IFI35, ADA, RASSF4, IFI27, HAUS8, SLC67A1, BCL11A, IGSF11, RALGAPA1, ASPM, IL18RAP, TMEM132A, PLK3, RAB23, ATG9A, LTBP2, CD40, EMILIN2, TRIM59, ACTN2, EYA4, UCP2, ADAMTS4, EYA2, WASF3, MTHFD2L, C19orf38, THRB, MELTF, ZC3H12A, SLC16A7, CTSD, NEXMIF, NEU1, TRMO, RRP12, STIP1, DOCK9, LILRB4, HSP90AB1, ANKRD13C, ATP1B1, ITGAM, TCP1, PCTP, TRABD2B, PLEKHA6, TRPV4, PSD, IL2RA, POLR1F, WASF1, SLC3A1, RGS18, FSCN1, CTSO, MAB21L3, RAD51AP1, DNAJC14, SEC61A2, GNL3, CCL18, KIF4A, PPT1, FBP1, KIAA0753, TRIM23, LPAR1, SRA1, SNORC, SLC60A1, IRF4, KLHL23, IL1A, SERPINB9, TTF1, MX2, CD74, HLA-DOA, PPP2R5C, GATM, EIF2AK3, CDK1, SMG5, NAV1, ELAVL4, RNF166, POPDC2, CBLB, ACVR2B, MAPK8IP3, JUN, DPH1, NFIB, ACOT13, ARL4D, HSPA8, MYEF2, CD70, BTK, KIFC1, GLDN, SPON1, KLF10, FUOM, RSAD2, TNIP3, PITPNM2, SERPINA1, CDH13, VEGFC, ITIH2, ADGRB3, NPHS1, HSP90AA1, FAM135A, FEZ2, PARP10, SLC16A1, KLHL15, PLEKHA1, HHAT, SLC27A3, CDH11, COL28A1, PLCB2, IL18BP, THOC6, ZNF365, GBP4, TMEM68, INSR, ZNF875, SLC10A1, ZNF224, RAPGEF4, IGF2, TTC21A, DLEU7, DIAPH3, WNK3, SVIP, DTWD1, GIPC1, SERPINF1, IL18R1, SYTL4, SPRED1, LSP1, SLC45A4, HPGDS, H2AX, SMAD7, HTRA4, SPIB, VASH1, MCC, TTLL4, TET2, C1QC, SOCS3, EFEMP1, UMAD1, SDC3, IER5, CD274, DENND5A, KIF14, ATIC, ACAT2, BRAT1, CP, NOTCH3, ASTL, PRCP, PHKA1, TTC28, VAMP8, DHRS3, MAFF, GALNT11, G6PC3, VARS1, TMEM116, ZFP37, IQCN, KLHL26, RGS16, CTC1, L3MBTL3, CEP72, C4orf33, PMP22, DPH7, CD22, CDS1, ITGB8, MRPL39, TDRD9, DBI, FAM110B, MEP1A, NKRF, PTPN22, PPIF, TRIM14, PROK2, EFHD2, ZDHHC13, SNAP47, PRR16, IFI44, CCND2, AKT3, RNF213, TRPC5, GTPBP1, ZNF701, SHANK3, NELFCD, TOMM34, PDSS1, MACC1, EXD3, LYPD3, ANOS1, PSMB10, LAMA4, TUFT1, PELI2, RAB3IP, YPEL3, LAIR1, ISG15, PRKAR1B, ZBTB10, ROGDI, MCF2L2, CTTNBP2, PARP9, ZNF606, TMC8, CXCL13, CD38, TNFSF10, ZNF345, PPARGC1B, PLK2, MILR1, SLC25A19, DEF6, APLF, KLF4, ARL11, PTPN14, RYK, NFKB1, CYTIP, MCOLN2, MMP19, C2orf66, PTGS1, TAB1, ZNF852, LGALS9, DNAJB1, ZNF292, FLT1, PLEKHN1, CD83, ERN1, FN1, PLBD1, MS4A6A, FGF18, PLTP, CDK4, SLAMF8, IL6, SPATA7, MAGI1, OPA3, LRRC43, FOLR2, RBMS3, ARID5A, NAA38, KDM6B, SERPINB1, AGPAT4, ARL4A, YPEL5, KLHL7, NPHP3, DENND5B, NKD1, BLNK, AIM2, GSTO2, PTAFR, ITGA2, CPED1, PATL2, HIPK2, IL4I1, OTUD7A, POLE2, KALRN, CD80, CDIN1, UFSP2, AKR1A1, PGCKA1, NR1I3, CACNG4, PPP1R15A, IRF8, ENGASE, CHRNA6, BTN3A2, SPATA1, KLF6, CR1L, ZFP3, TTC23, TMEM184C, TOR3A, KCTD12, MYLIP, C1QA, ADGRE2, ZFP1, MRTFB, TBL1X, FCGR3A, ZNF133, HSPA1B, FAM193B, MTERF3, WWTR1, HSPA9, EDEM1, PLD4, SNAI1, ADD3, THBS1, ABI3, NFKBIE, SYAP1, MAP2K6, PSME1, CLEC7A, F13A1, TPRA1, GLYAT, SYNPO2, TNFRSF9, CALN1, PPM1M, MYOF, HSDL2, SDC2, ZNF337, GSDMB, PIK3R3, APOL1, GRIN2B, BOLA3, USP2, ST6GALNAC2, RMI2, SLC9A1, LGMN, REC8, ZNF805, GBP1, SIK1, DYNLT4, C1QB, CHST1, SLC9B2, LONRF3, TNFAIP3, ADCY7, HSPH1, CLDN1, KPNA2, CISH, PRPS2, GJA1, SCD5, OSM, KCTD1, BCL3, TENM4, HSPA2, BMP8A, ABLIM1, LGALS1, TSHR, PFKFB2, TTC27, PLEKHA8, TTC9, ERCC1, SUN2, MYOM1, ZNF507, SFXN5, SAMD12, ATP1B3, CDCA7L, POU2F2, ZNF232, FCN1, MYCT1, TRPM2, PTPN1, DNAJA4, SKIC8, TADA2A, ESYT3, GARRE1, APOC1, EVL, PTPN21, RPH3AL, SPATA20, PTTG1, ARHGDIB, ENPP2, DTL, FCMR, PRMT9, HIVEP3, MREG, ACP3, UAP1, ELOVL7, BTN3A1, CELF6, PPIC, ERCC8, NR4A3, ZNF594, JAK3, UBAP2L, CYSLTR1, KIT, GADD45B, IGF1R, BTG2, TMEM150B, NCS1, TGFB1, SCPEP1, TNRC6C, MTUS1, BRIP1, HAPLN3, ZDHHC2, CIBAR1, HELZ2, LSS, NIBAN1, FAM20A, ANLN, MMP9, PLCXD3, DSG2, NRIP3, MEPE, PRDX1, DAND5, RRM2, SPTBN4, RAD51, PELI3, GCH1, ZNF329, RBM3, KCNG2, TPM3, MARVELD1, PHF21A, TCN2, SEMA3C, LRP5, NFXL1, TRPV2, HS3ST1, ACTG1, MRPL18, PRX, TBC1D7, TARS3, CAMK1D, ATP6V0D1, SPRY1, RIPOR3, NUP210L, SLC39A12, PHACTR1, LAMB3, AOAH, TUBE1, MAPRE2, ATL1, CA3, BST2, TRIM69, STIL, RGS19, CH25H, ERO1B, HPCA, HLA-DMB, RAB27A, CCL2, ITGA7, PLCB1, POLR1E, CHAF1A, INSIG1, DGKE, ALAS1, PTBP2, RGS10, MGST1, BAG3, RASSF5, PHKB, PLAG1, ARHGAP6, TMTC4, ADPRH, LPAR5, BAIAP2, HPSE, SLC35E3, PAQR6, SERINC2, TINAGL1, MKI67, ARHGAP29, HBG2, SMIM12, IMMP2L, STEAP3, OR5B21, SLC13A4, NSUN3, CMC1, ATE1, FCGR2A, CD180, DGCR2, EDAR, BUB1, ATP10A, HLA-C, SEPTIN6, PAQR3, CR1, EPOP, ANKRD22, SDK1, SCARF1, NSUN7, UROS, ZNF248, ZC3HAV1, STARD8, SNX13, ADAM12, CRABP2, ILDR1, ZNF160, TMEM154, ZNF423, CHORDC1, DOCK6, NEDD4, CD69, LBH, MAP2K3, LEKR1, TAMM41, TACR2, DNAJA1, JMJD6, TKFC, S1PR4, ZNF595, CDC42EP3, GZF1, EGR1, SPACDR, ARMCX1, TMEM260, CAV1, CACNA1D, AK9, CCL20, CORO2A, CSRNP1, RCC2, HLA-DPB1, DNM3, CPNE9, MICU3, LAG3, SLC22A1, BUB1B, CHLSN, CA1, CAPG, BEX4, TMEM119, TNFRSF8, CENPW, HOXD3, LHFPL3, SLC15A3, ABCA9, ABCA6, PHLDB3, RELL1, ARPIN-AP3S2, GTPBP10, KLHL2, SLC1A1, CKS2, TNF, CLEC9A, BHLHE40, TNFAIP2, AGO2, JOSD1, SECISBP2, CDC6, GM2A, RMDN3, MYADM, L3MBTL1, WARS1, IMPA2, MMP2, SCO2, FHL3, TNFRSF10C, TRAM2, GCNT1, BEND3, SYBU, CYCS, PYCARD, RBM4, LIMK1, APOBEC3G, RAD54L, OLR1, ARID5B, RFC3, SLC39A11, SEPTIN3, RPL36A, IL17RB, APOLD1, GSTM4, H4C8, P2RX7, QPCT, CD99L2, HSPE1-MOB4, STAT1, ENSA, CDKL2, TPX2, ORC6, PTPN4, HACD1, PUS10, CMTM8, IER3, CALM1, PRKG1, PSME2, NUDCD3, CX3CL1, NOL6, IL15RA, TAF4B, GAA, GPR161, CKAP2L, AUH, EGR3, ZNF790, MECOM, CPSF3, KCNN4, HCAR1, TNFRSF14, MOCS1, CDK17, RECK, DUSP2, CHMP6, EBF4, CD226, POLI, MET, HSPA1L, COL4A1, PMAIP1, CX3CR1, RNASE2, WWC3, MYOM2, RHCG, ITGB7, TCOF1, SYT11, ITGAL, KCNAB1, CORO1A, MYO7A, CCDC138, TTBK2, PRADC1, PSKH1, CCDC170, HLA-F, LIPA, LAT2, UBE2L6, LEO1, MAP3K2, FHAD1, GDF11, TULP3, SGK1, SPDYA, NOS3, IAH1, CCDC149, ZNF282, ZSCAN30, SHCBP1, NME7, HSD3B7, PMEPA1, GRN, PDE4C, EOLA1, KPTN, ADGRL1, LILRB1, EEF2K, CSF2RB, SPMIP2, SAMD9L, CTSS, CCL3, CD209, ACOT7, TULP2, DNAJB6, PMVK, GPR132, LIFR, TM4SF1, ZNF721, SCUBE2, CYB561, CA2, LYSMD2, TTLL10, CALD1, PTGS2, NUCB1, FZD5, CFAP70, CD247, JAM2, METTL4, STX11, TMEM88, CXCL1, DNAI2, IFI44L, CSF3R, SLFN12L, PDE3B, METTL1, FZD6, TOP6BL, LILRB2, ZNF43, PDE9A, IL21R, STAB1, ST8SIA5, BORCS5, COL21A1, H2AC6, NLGN2, MRC2, CD300LB, AVIL, NRARP, NUDT3, ADNP2, SLC23A3, EGR2, SLC7A5, LEPR, PIBF1, TMEM217, SECTM1, LOXL3, NECTIN4, TCF7L1, SLC25A44, CST3, RASGEF1B, FOS, ATG101, PAK1, POLQ, APEX1, DNASE1, SMAD6, PGBD2, CFAP96, APOL6, ALPK3, FHL1, GLMP, GUCA1B, SMAP1, KATNBL1, SERTAD1, CFAP36, ZNF346, FKBP4, ILF3, SPATC1, MX1, TAF7L, VIM, HEMGN, IL12RB2, GBP5, PDE4D, ZNF169, NAPA, ERI2, GLS, CCNB2, SLC25A37, RPS6KA2, ZNF555, NEK1, TMCO2, SORCS2, LMNB1, CENPF, EIF4E, ABTB2, ALDH1A1, CCRL2, NEURL1, DIXDC1, ZNF704, ARL5B, RCAN2, TMEM52B, AKNAD1, TTLL7, LIN9, IQCH, LIMS1, SLC20A1, SLC6A3, SLC25A27, SCLT1, ICAM1, TMEM273, JUND, HSPD1, ADGRE1, UIMC1, RUNX2, FRMD4B, ZNF347, BMERB1, TBX15, AGAP3, DNASE2, MRPS9, ART3, CCDC110, NSL1, PEX11G, ZNF230, SLC28A1, TJP1, LSAMP, AKAP10, TRNP1, C3, WDR3, SNX20, NABP1, PTPN6, DCUN1D4, ASB2, SMARCA1, ZNF680, OXSM, DNMT3B, KCNQ4, DOK2, COX20, NMNAT3, HEBP2, CCNB1, MED29, NTRK3, TRIT1, CERKL, SLC29A3, CD4, ID2, MYLK, TREM2, ZNF134, TNC, SAMHD1, SLC39A8, FRRS1, BAMBI, POGLUT3, DYRK4, FFAR3, ZNF577, LRRC23, NEURL3, TIMM50, SLC8A2, ZNF208, PRUNE2, PXDNL, JMY, VSIG4, GADD45G, TNRC6A, GIMAP5, LMNA, YTHDC2, PIF1, HES1, HSPA1A, TMEM44, PSMB7, SERPINE3, PLA2G6, MGAM, MNDA, ABL2, RANBP3L, HABP4, ATP2C1, CYP1B1, KREMEN1, CBX7, CHI3L1, ADAMTS3, IBA57, GLRA1, RORA, IDH1, FHIP1B, SLC35D2, HRH1, ELOVL5, RUFY4, TMEM185A, PRAM1, TRIB1, RFX2, ENC1, LRRC8D, PTPRK, C8orf88, ENTPD6, NR4A2, LPAR3, DEDD2, SUPV3L1, NAGA, IFI6, PPP1R3F, PARD3, MFSD2A, KLF5, FBN2, BANK1, TRABD, CEP152, SELENOK, VPS37B, SERINC5, EZR, TRAF1, MRPS7, CRELD2, LST1, EZH2, FAM20B, CRACR2A, ATP8B1, DLGAP2, SLCO2B1, ZNF227, SNX8, USP36, MTHFD2, RUVBL1, ZFAND2A, RARA, ZNF804A, CALR, ZNF83, ZNF777, PPARD, CCR2, CD84, ZDBF2, SEMA6D, FFAR2, NOSTRIN, RASA2, DNAL1, ZNF235, PPP1R36, TBX18, CTSZ, ATF6, SKIL, ADRB2, IER2, DLG3, TENT5C, STYK1, CENPE, SLC9B1, SLC12A9, IL12RB1, GMCL1, TGFBR3, CCT4, PFAS, VWA8, CREM, PTCH2, KYAT3, KCNT2, SEMA5A, EIF2AK2, GPNMB, TTC7B, GNGT2, MCM4, EPSTI1, PHYH, PRSS12, BTBD19, SLC24A1, GAL3ST4, GLIS1, CA13, FGD2, PLEKHH2, TMEM178A, ZNF331, ABLIM2, RALGDS, HBEGF, IL24, MPDU1, ZNF630, RAB26, UBA7, RASA3, MRO, SPAG9, SYTL2, RGCC, GLT8D1, RFTN2, HMMR, ALG13, MARCHF2, RUNX1T1, CHRNA7, TMEM37, EXTL3, IL1B, IQCJ-SCHIP1, DENND4A, CRTAM, CTSA, FAM151B, ISG20L2, RPL36A-HNRNPH2, CMPK2, CDC37, RGS6, CCND1, FBXO36, CNGB1, MIA2, XAF1, KYAT1, LRRC25, PHLDB1, SEL1L3, SSBP2, RNF139, NAF1, C1orf54, CD81, AMOTL1, SCIN, TLR7, KLHL22, DGKG, DPYS, NPIPB3, BEND7, GIMAP6, PLA2R1, ADAT2, SEC22A, CRYBG3, LGALS3BP, COMT, SELPLG, ACTB, TANC1, CACYBP, ZNF808, BCL6B, RAMP1, DYNLT2, ATG4C, ARHGAP31, APOBR, PPARG, LRMDA, CADPS2, MIMS1, KBTBD3, MASTL, CADM1, ZNF219, ZNF618, TOMM22, KLF13, SOX7, STING1, MIF4GD, HSD17B13, POLG2, F8, LMTK1, TMEM47, MYRIP, RIGI, IFIH1, TFDP2, UBASH3B, ALOX5, TNS3, POU6F1, ING5, CAMK1G, NSUN6, STEAP2, MYBPC2, SCFD2, TCF4, EPS8, PSAP, ESR1, SAP18, GLMN, ZNF514, GRIK1, KBTBD8, PPA1, ADA2, PNLDC1, SLC7A11, XRRA1, CCDC68, GREB1, FBXL7, EMC1, NFATC1, FLT3, TNFSF9, ULBP1, CPLX2, NFKBIZ, ARHGAP32, HOMER1, FAM216A, SLC2A3, PPIL6, DNAH17, MCTP1, ITGB5, ARL17B, PSMB9, HOOK2, RANBP2, NEK6, KIF27, MCL1, CCM2, EFHC1, CUZD1, LCMT1, PDK4, AMN1, ERCC3, HFE, SPP1, MRNIP, SDS, AHRR, MCM2, BMPER, CADM4, SPTBN5, SLC37A3, GKAP1, TLR3, LDHC, ATP1B2, ADGRL4, LSMEM1, ARMC9, ATF3, DENND2D, SIGLEC10, RAB7A, PTPN7, LY86, IL1RN, ZNF165, STC1, STX1B, MRPL24, NELFA, SGMS2, IRF1, CCL4, CAV2, ADTRP, GIMAP4, AGAP1, AHSA1, CFAP97D1, RILPL2, NADK2, NTSR1, IL1R1, AHCY, VAV1, DDX18, SAV1, BET1, CGRRF1, CLMP, ADCY6, CTSH, IGFBP3, TSC22D2, ZFP90, NAALAD2, ITGB2, PDE4A, DNAH2, SLC7A7, SH3BGRL2, HK3, SCMH1, RHOU, OAT, HMOX2, ASRGL1, PRNP, SERPING1, FAM124A, NCKAP1, PSTPIP2, CTSC, LRRN2, LCA5, EPHB2, CCDC66, ZNF397, SLC7A2, RUNDC1, DCN, ADAMTS9, ZNF234, CCL8, CTSB, ABHD4, ZNF668, URGCP, ESRRB, FOXRED2, LAP3, ETV3, EOLA2, OLFML3, SGPP2, BCL2L2-PABPN1, ANKRD34B, ZNF766, CSGALNACT1, ABCG1, NCR3LG1, DTX3L, SLC8B1, ACOT11, LMOD3, HS3ST3B1, RGS13, ITGAD, ADRA2B, NR4A1, COQ7, NANOGP8, DNTTIP2, DSE, EHD1, PBX1, GULP1, EIF4A3, P2RY6, LRGUK, DEPDC1B, RDH13, TGDS, BCO2, ADAP2, NFE2L3, GRIA4, FXYD5, COXFA4L3, ASTE1, PLEK, LY6E, VMO1, HCST, HOMER2, YTHDF3, SHOC1, TCP11L2, TARBP1, BCAS2, NHERF1, GBX1, MTHFS, MICOS10-NBL1, KDR, DHDH, OASL, APLP1, LITAF, COL8A2, BCL6, HSPB1, CHIT1, GFPT2, TNFSF15, KCNK1, NXT2, MPDZ, DNALI1, ACP2, IL7, GPR137B, HACE1, IFITM10, PPM1H, QTRT1, CXCL2, PDLIM7, SLC35B2, ETV5, ACOD1, NACC2, ENOX1, ABCE1, TREH, ZNF746, ATP7B, WDR19, CD1C, CCDC7, CLDN5, KIFBP, ANXA2, UBB, TOP2A, PDE10A, CLEC1A, PLAUR, VIL1, BCL2A1, ALDH2, TFDP1, APOE, EZH1, NFKBIA, DKK2, AIF1, ARSI, CCDC175, DDX21, SLC25A45, GRAMD1B, RESF1, IDI1, MPND, FAM174C, ABCB4, MAPK13, UNC119B, NLRC5, NBEAL2, HIP1R, ADGRG2, GALNT6, IRF2, SEMA4A, ZNF568, PSMA1, NUFIP1, AUTS2, RNFT2, SLC25A29, NOD2, PMS1, PLA1A, MAN2B1, TPRG1, LDLRAP1, TNFSF14, PTGER4, ERCC6, CSF1, GMPR, ZNF567, HLA-B, NCKAP5L, ZDHHC15, SLC30A4-AS1, PDZD11

Column: mmc3.xlsx-DEG_En_TAM_vs_EN_RM-Table_S2_related_to_Figure_2
Caption: DEGs in Br-TAM compared with Br-RM (1,301 upregulated and 572 downregulated; FDR ≤ 0.05, **Table S2**)  Table S2. TAM RNA Seq Data, Related to Figure 2
Genes (584): TCF7L2, ATP1B1, ZCCHC4, NOSTRIN, IRAK2, PLD4, NFKBIA, PPP1R13B, FOXRED2, FNDC7, NXN, SPACDR, COL18A1, BMP8A, SAMD14, NRP2, HSD11B2, LIFR, NTSR1, LARGE1, PLXDC1, PTCH2, EBF1, FGF12, CRHBP, OBSL1, EPDR1, TTC28, RCN3, LDB2, HAUS8, DPH1, PHEX, TNF, RPL36A-HNRNPH2, APOD, SH2D2A, DPF3, PLAC9, MAP3K20, STARD13, SLC6A3, NALF1, NAA38, CD209, RBPMS, CNRIP1, SPATA21, TIGIT, ZSWIM3, SPATS2L, S100A10, RCC1, APLP1, SMIM35, STON2, EMILIN1, LMTK1, FHL3, TTLL8, IMMP2L, COL4A2, SCUBE2, ADORA1, SLC45A4, PLSCR2, SCGB2A1, SORBS1, JAM2, TNS4, SEMA3C, KCNAB1, IGF1, BNIPL, PALS2, TTC33, PRKCQ, TRIM21, INTS6, COX20, CA13, YES1, IKZF4, PRRX1, RANBP17, LOXL2, KCNG2, PAQR7, SRGAP1, KANK2, TAS1R1, KCNJ1, IQCN, MLF1, RGPD2, CENPU, NPAS2, RBBP8, LRFN5, IL17REL, EBF4, SFXN1, CTTNBP2, GCNA, CACNA1D, RTN4RL1, PFKP, IFITM10, ITGAD, PMAIP1, NAALADL2, CNBD2, NUP210L, CDIP1, CFI, PLEKHN1, CHST7, SLC36A3, KLHL13, RILPL2, PELI1, QRICH2, PDE9A, TEX29, PCDH12, CRYBA1, C5orf58, RGS20, SLC2A1, CHLSN, CACHD1, GRK5, TKFC, NSG1, FKRP, FBN2, ELAPOR1, MAPK10, GUCY1A2, MCTP1, TTC23L, IER3, TGFBR3, AMZ1, GNLY, COL1A2, ACSM5, SMAD3, MYRIP, HCFC1R1, NFATC2, ANPEP, APCDD1, VAV2, ST6GALNAC4, GIPC1, ERO1A, RAVER2, CCDC146, MAGI1, MYOZ3, PRSS51, FRMD4A, CXCL12, DYNLT4, SOX5, TRPC5, BRAT1, SAMD4A, KCNS1, TMEM132C, MARCO, LAMA2, UBAP1L, ZAR1L, SRSF12, ACOT13, CABLES1, ENPP2, CENPL, NIPSNAP3B, MRPL15, ITGA9, LSMEM2, AUTS2, PTGS2, CFAP96, MUC6, OR2B11, USE1, IL12RB2, MGLL, DLGAP2, PCF11, NR4A2, JADE3, IFI6, SLC22A15, SERPINE3, PSD, YIPF7, SNED1, ERO1B, SAXO1, ADAM19, RYR1, KIFC3, SELENOP, FAM43A, VIL1, ADAMTS9, PLEKHA6, SYT1, ADAMTS4, SYCP2L, PARVA, MT1F, LINC02798, SOCS2, SLC24A1, SH3BP5L, NUP62CL, NFE2L3, HOMER2, RAB26, ZNF668, ZNF704, CPA6, KCNJ15, CALD1, TXK, LILRB5, BTBD19, PDGFC, ANK3, TMEM121B, SERPINA1, PLA2G4C, TOR3A, SLC9A9, FCGR2B, SIDT1, MORN1, LDHA, DCN, MAN1C1, STAG3, CCDC40, PTPN21, GSTM5, TRIM59, RUNX1T1, WNT4, DNAH2, ZHX2, DOCK3, DIP2C, WLS, ZC3H12C, TMEM184B, PDIA5, TCHH, DISP1, STAT4, TCF7, ADRA1B, SLC22A23, KCNH8, PHACTR1, TUFT1, MYOM2, IQCE, FHIT, NAV2, HPN, CETP, RASL10A, SLC40A1, PRKN, AK4, PDE7B, COL14A1, TNFAIP3, CCDC138, SH3BGRL3, NCR3LG1, EDNRA, KATNAL2, AASS, FAM194C, SPP1, ICA1L, AXDND1, EPAS1, JAM3, STPG2, CFAP43, AGBL4, S100A6, CNMD, CFAP161, TAF4B, CD163L1, IL21R, TBC1D2, TMEM117, USP50, RNF175, AANAT, HOMER1, LYNX1, MYO1A, GPR137B, UST, PLA1A, HIP1R, EMC1, TSPAN32, RNF150, BST1, EPN2, AFF3, TGDS, RPA2, NOCT, HAVCR1, MAPT, FBXL7, EGR1, TPRA1, PRICKLE2, TMEM37, FDFT1, OTUB2, NFKB1, ALS2CL, PFKFB4, OSCAR, MSANTD1, ICAM5, FLVCR2, SEMA4B, KIAA1614, MTRFR, GRIP1, GARIN1A, CCDC83, SLC25A44, KIF26B, CCDC175, DENND4A, C19orf38, TMEM88, CCL7, ARL5B, CTRC, LUM, SAV1, REV3L, ZNF215, ADTRP, PRX, TEAD1, PLP2, PSTPIP1, IL2RG, PLEKHG5, LGALS1, DUSP16, GAPDH, TEF, SCAMP5, ATF6, EGR3, EDA, C9, PROX1, CTNNA2, PIK3R3, UNC45B, LCP2, SMARCA1, IL1B, CD300E, HIPK4, SH2D4B, NPHS1, CORO2A, LCMT1, ENO1, PLAG1, FN1, DOK7, SLC8A2, NFIA, CA8, CXCL3, CSMD1, SLC22A14, PKIG, LRRC37A3, ZRANB1, COL5A2, RAMP1, CAPG, ASTL, TMEM163, PKD2L2, INPP4B, S100A16, SMIM47, GNRH1, TMEM203, SPTLC3, BNC2, CFL1, ETV3, NSUN6, MS4A4E, FGF18, FREM1, MAGI2, COL1A1, KPTN, MRNIP, IL17RB, NEXMIF, DUSP2, GRIK5, ADAM32, LSAMP, VCAN, SLC28A1, THAP2, SPDYA, COL3A1, SESTD1, PDE7A, TSPOAP1, PDZD9, LSP1, WNT3A, SLC25A37, MAMDC2, PGAM1, PLEKHG2, FCMR, TREM1, KMO, FOLR2, COL4A1, PATL2, IL2RA, PDZRN3, MMACHC, ARHGAP39, PRKG1, MARCHF3, TRMT6, DDR2, HK2, EPB41L2, CLEC9A, NIBAN2, ITPKB, CADM4, ATL1, SDHAF4, LEKR1, NME7, PUS10, ZNF101, SEMA3B, PTPRS, NT5C3A, ACTR5, SPMIP2, MTSS2, LOC400499, PPIL6, POPDC2, SNX31, CNN3, SCN1B, MAFF, TRPM5, C2orf92, CCSER1, NR1I3, MPPED2, PSMB9, KCNH1, PLEKHG6, GJA1, POLN, KCNJ5, REC114, ZDHHC20, H2AC6, ADAM8, TCOF1, CEP68, LHX4, SCTR, ADRA1D, RHCG, UTY, GDPD4, HIVEP2, TTC21A, CRB2, NLRP3, SLC39A12, UBASH3B, NEK10, KDM6B, APBA1, F2R, TPM2, PDE4C, MCC, SYN3, IQGAP2, MYO1G, C2orf76, FBP1, SKAP1, ZDHHC11, RIPOR3, S100A4, ACSM4, CCL2, IMPG2, HIVEP1, ADGRB3, ME1, RORB, CATSPER1, QPRT, P4HA2, HCAR1, PDLIM7, HPGDS, SLC10A1, FMOD, GLRA1, CLMN, LRP2BP, HDAC3, EMP1, CDH11, NPAS3, CFAP100, MS4A14, ABL2, WNT2B, ADAMTS17, TESPA1, LAMB1, NR1D1, ANKRD22, NR3C2, TMED1, DPP6, SETBP1, TFDP2, PDE2A, RMP64, GGTA1, PLA2G6, ICAM1, PTPRB, EIF2B3, PRPF40B, ASB1, NLRC3, TNS1, LDLRAD4, SLC11A1, VAMP4, GTPBP8, VWCE, TEX14, PLCL1

Column: mmc3.xlsx-DEG_En_TAM_vs_EN_RM-Unnamed_1
Caption: DEGs in Br-TAM compared with Br-RM (1,301 upregulated and 572 downregulated; FDR ≤ 0.05, **Table S2**)  Table S2. TAM RNA Seq Data, Related to Figure 2
Genes (593): ZNF704, MARCHF3, ERO1B, SYCP2L, GARIN1A, ZHX2, FAM43A, RUNX1T1, SFXN1, F2R, SELENOP, STARD13, TMEM203, NFKB1, GJA1, PKD2L2, NAA60, C19orf38, PATL2, COL4A2, PLA2G6, OR2B11, USE1, INTS6, LARGE1, KCNS1, IL2RG, TNF, SMIM47, PSTPIP1, MTSS2, SETBP1, CCDC40, LDB2, SMARCA1, SCGB2A1, SNX31, RTN4RL1, PRRX1, EMILIN1, FCGR2B, MS4A14, SMAD3, SERPINE3, TESPA1, SAV1, SLC8A2, OBSL1, GTPBP8, STAT4, CLMN, LIFR, SLC22A15, UNC45B, MRPL15, LILRB5, KLHL13, FNDC7, PLXDC1, MGLL, SPATA21, MYOZ3, ANKRD22, CRB2, NAALADL2, TNS4, PFKP, BNIPL, LSMEM2, QRICH2, FCMR, TPRA1, TEX29, SLC6A3, CRYBA1, FBXL7, ANPEP, RBBP8, AGBL4, ARHGAP39, TGFBR3, KIF26B, SLC9A9, C2orf76, SRSF12, APOD, CRHBP, SYN3, PUS10, RYR1, PTPN21, NFATC2, MCC, NEXMIF, TMEM163, SAXO1, PDLIM7, LSP1, SKAP1, HIPK4, PPP1R13B, SRGAP1, BNC2, CCDC175, IFITM10, DDR2, CFAP100, FHIT, P4HA2, TGDS, TCHH, LDHA, JAM3, TSPOAP1, PRX, MYO1A, TRIM59, SERPINA1, CTTNBP2, RASL10A, PDE7A, VCAN, LHX4, ICAM5, NIPSNAP3B, CPA6, MYOM2, SOCS2, LAMB1, RGS20, TRPM5, GDPD4, SPDYA, MSANTD1, REC114, APBA1, RIPOR3, CNMD, LCMT1, MCTP1, ACOT13, BMP8A, TIGIT, CFL1, TMEM117, KCNH1, NFKBIA, NME7, NTSR1, ZC3H12C, GRK5, ASTL, FDFT1, PRICKLE2, SPMIP2, HPN, EIF2B3, EPN2, CD209, NUP62CL, PLSCR2, FMOD, DIP2C, FOXRED2, MYO1G, APCDD1, RASSF5, SLC24A1, ATF6, KCNJ5, MORN1, ZCCHC4, ADAM8, ZRANB1, GNRH1, IL17REL, NT5C3A, NUP210L, TUFT1, CENPL, MUC6, MAN1C1, CFAP96, PLEKHA6, FGF12, AANAT, PLEKHG5, LSAMP, LRRC37A3, COL14A1, RAB26, RPA2, PDE4C, NFIA, IRAK2, DUSP14, PFKFB4, IKZF4, S100A6, C9, AFF3, FBP1, MAPT, HIP1R, PDGFC, TAS1R1, KIFC3, THAP2, EGR3, SEMA3B, WLS, LDLRAD4, TTC33, CCSER1, PCDH12, DUSP2, PSD, MT1F, HOMER1, PDE7B, COL5A2, ADGRB3, RAVER2, ELAPOR1, HAUS8, CCL4, CCDC83, TOR3A, SLC45A4, CORO2A, ASB1, IL1B, CFAP161, CTNNA2, LYNX1, RILPL2, TRIM21, DPF3, PTPRS, GPR137B, NIBAN2, ACSM5, NLRC3, ME1, SPACDR, EDNRA, SH3BP5L, SH2D4B, ARL5B, TAF4B, PTCH2, PDIA5, SLC25A44, BTBD19, USP50, SDHAF4, SCTR, CCL3, EDA, ENPP2, QPRT, ADAM19, EMP1, HK2, TTLL8, ANK3, RNF150, DPH1, DCN, HIVEP1, PARVA, PLA2G4C, ACSM4, COL1A1, COL1A2, SPP1, EPDR1, SEMA3C, H2AC6, KCNJ1, LRFN5, KMO, ADRA2B, TCOF1, PLAC9, WNT2B, BRAT1, FREM1, MS4A4E, ALS2CL, TEX14, SLC25A37, LOXL2, NSG1, UBAP1L, PLD4, TCF7, TFDP2, PROX1, SAMD4A, PIK3R3, AK4, ADAMTS9, ACTR5, ZSWIM3, SLC28A1, FGF18, FKRP, FAM194C, TSPAN32, NPAS3, CCL7, PPIL6, SYT1, LGALS1, DYNLT4, GIPC1, SORBS1, GUCY1A2, ADAMTS4, PELI1, SIDT1, UST, KDM6B, IMPG2, IGF1, CDH11, PLAG1, IQCN, GSTM5, IFI6, CHN2, MICOS10-NBL1, SLC2A1, PLEKHN1, YES1, MRC1, TNS1, RANBP17, NAA38, CSMD1, RMP64, EPAS1, PLEKHG6, VWCE, SCN1B, LUM, ICAM1, CADM4, PGAM1, COL4A1, NOCT, SLC39A12, C5orf58, EGR1, HCFC1R1, ZDHHC11, RORB, HIVEP2, TKFC, STON2, PKD1L3, TREM1, POPDC2, ITGAD, GGTA1, KCNJ15, KCNH8, TEF, SLC10A1, CD300E, FBN2, COX20, PLEKHG2, AXDND1, NALF1, ETV3, KIAA1614, RHCG, EMC1, STPG2, ZNF215, CEP68, S100A16, ITGA9, ITPKB, LAMA2, FN1, IER3, TEAD1, DENND4A, PDZRN3, STAG3, VIL1, SAMD14, HOMER2, NEK10, TBC1D2, MYRIP, ADTRP, SNED1, PKIG, IL2RA, IQCE, GLRA1, CELF6, HSD11B2, CD163L1, CAPG, ZNF101, SLC22A23, SCAMP5, CFAP43, FOLR2, MAP3K20, PTGS2, NOSTRIN, KATNAL2, MAFF, MRNIP, PRKG1, NRP2, MAGI2, RAMP1, NCR3LG1, RCN3, RNF175, CTRC, UTY, RGPD2, ADAMTS17, PRKN, CETP, IQGAP2, TNFAIP3, PHACTR1, CABLES1, KCNAB1, ST6GALNAC4, POLN, CHLSN, GCNA, SLC22A14, CACNA1D, PCF11, MARCO, NPAS2, PRSS51, SPTLC3, PSMB9, NLRP3, SCUBE2, CALD1, DLGAP2, KCNG2, S100A4, PAQR7, TTC21A, JADE3, APLP1, HPGDS, TRMT6, PTPRB, CHST7, MMACHC, RPL36A-HNRNPH2, GRIP1, MPPED2, ADRA1D, MAPK10, SEMA4B, ADRA1B, RBPMS, SLC11A1, TMEM121B, SH2D2A, SH3BGRL3, ABL2, UBASH3B, TMEM88, ZAR1L, FLVCR2, NR3C2, VAMP4, DOCK3, VAV2, DNAH2, CCDC138, BST1, SLC40A1, CA13, DOK7, CACHD1, PDE2A, KANK2, IL12RB2, NFE2L3, WNT4, MLF1, TXK, LMTK1, SLC36A3, TMEM184B, IL21R, PLCL1, REV3L, CNBD2, HAVCR1, CATSPER1, S100A10, SOX5, PLP2, EBF1, MTRFR, CDIP1, ZDHHC20, ATL1, CXCL12, TMEM37, C2orf92, GRIK5, HDAC3, PDPK1, ICA1L, PRPF40B, DISP1, NR1D1, CCL2, ATP1B1, NR1I3, ERO1A, NXN, PMAIP1, AMZ1, CNRIP1, SESTD1, FRMD4A, TMED1, PDE9A, IMMP2L, NAV2, FHL3, CLEC9A, DPP6, PHEX, IL17RB, YIPF7, AUTS2, LEKR1, SPATS2L, TMEM132C, ENO1, COL18A1, GAPDH, MAGI1, MAMDC2, TRPC5, DUSP16, NSUN6, ADORA1, LCP2, OSCAR, PRKCQ, NR4A2, OTUB2, CA8, HCAR1, TPM2, CXCL3, CENPU, RCC1, PDZD9, KPTN, AASS, TTC23L, EPB41L2, INPP4B, PLA1A, TCF7L2, ADAM32, WNT3A, CCDC146, JAM2, LRP2BP, NPHS1, TTC28, CNN3, CFI, COL3A1, GNLY, EBF4, SMIM35, ZNF668

Column: mmc3.xlsx-Common_DEG_UP_Br_TAM_En_TAM-Table_S2_related_to_Figure_2; mmc3.xlsx-Common_DEG_UP_Br_TAM_En_TAM-Unnamed_1
Caption: DEGs in Br-TAM compared with Br-RM (1,301 upregulated and 572 downregulated; FDR ≤ 0.05, **Table S2**)  Table S2. TAM RNA Seq Data, Related to Figure 2
Genes (17): SLC25A37, LGALS1, NTSR1, PSMB9, PDLIM7, FBP1, SEMA3C, ANKRD22, IL21R, SERPINA1, FHL3, CAPG, LSP1, FN1, SPP1, IFI6, CCL2

Column: mmc3.xlsx-Common_DEG_Down_Br_TAM_En_TAM-Table_S2_related_to_Figure_2; mmc3.xlsx-Common_DEG_Down_Br_TAM_En_TAM-Unnamed_1
Caption: DEGs in Br-TAM compared with Br-RM (1,301 upregulated and 572 downregulated; FDR ≤ 0.05, **Table S2**)  Table S2. TAM RNA Seq Data, Related to Figure 2
Genes (33): LIFR, JAM2, IMMP2L, TGFBR3, NEXMIF, FBXL7, EBF4, KCNAB1, PRKG1, PDE9A, CALD1, COL4A1, FCMR, MYRIP, APOD, CTTNBP2, ADGRB3, ZNF704, MCC, RUNX1T1, TTC28, PTPN21, ADAMTS4, DCN, MAGI1, AUTS2, LSAMP, GJA1, CDH11, SMARCA1, HOMER2, RAMP1, ADAMTS9

Column: mmc3.xlsx-M1_M2_signature-Table_S2_related_to_Figure_2
Caption: DEGs in Br-TAM compared with Br-RM (1,301 upregulated and 572 downregulated; FDR ≤ 0.05, **Table S2**)  Table S2. TAM RNA Seq Data, Related to Figure 2
Genes (53): PFKFB3, CXCL9, IL12B, APOL6, IL2RA, IRF1, IDO1, ATF3, PSMB9, CCL15, IL15, PFKP, IRF7, SPHK1, CCL5, IGFBP4, BIRC3, EDN1, PSME2, PTX3, HESX1, FAS, TNF, APOL2, SLC31A2, GADD45G, PLA1A, CXCL11, HSD11B1, SLCO5A1, SLC2A6, NAMPT, AK3, IL15RA, CCL19, SLC7A5, INHBA, CCL20, PSMA2, TNFSF10, CHI3L2, BCL2A1, APOL1, CXCL10, IL7R, CCR7, OASL, IL6, OAS2, PDGFA, XAF1, VCAN, APOL3

Column: mmc3.xlsx-M1_M2_signature-Unnamed_1
Caption: DEGs in Br-TAM compared with Br-RM (1,301 upregulated and 572 downregulated; FDR ≤ 0.05, **Table S2**)  Table S2. TAM RNA Seq Data, Related to Figure 2
Genes (41): CXCR4, LTA4H, SELENOP, IGF1, ALOX15, HNMT, GAS7, MRC1, FGL2, HS3ST2, HEXB, EGR2, SLC4A7, LPAR6, SLC38A6, CTSC, LIPA, FN1, P2RY13, CHN2, MSR1, CLEC7A, TPST2, CCL18, SLCO2B1, P2RY14, HRH1, CD36, CA2, MS4A6A, CERK, TGFBI, TLR5, TGFBR2, MAF, CCL13, CCL23, CD302, MS4A4A, ADK, HS3ST1
